Paper: PMC7324287
Gene lists read by software from the paper's tables and supplementary files (Rummagene). Names were converted to human gene symbols, whatever the organism studied; row order is not kept.

Column: v1.xml-Table_2-Name
Genes (37): ADAM12 ADAM8 ADAM9 ADAMTS1 ADAMTS10 ADAMTS12 ADAMTS13 ADAMTS14 ADAMTS15 ADAMTS16 ADAMTS17 ADAMTS18 ADAMTS19 ADAMTS2 ADAMTS20 ADAMTS3 ADAMTS4 ADAMTS5 ADAMTS6 ADAMTS7 ADAMTS8 ADAMTS9 MMP1 MMP10 MMP11 MMP12 MMP13 MMP19 MMP2 MMP20 MMP26 MMP27 MMP28 MMP3 MMP7 MMP8 MMP9
